Paper: PMC11368954
Gene lists read by software from the paper's tables and supplementary files (Rummagene). Names were converted to human gene symbols, whatever the organism studied; row order is not kept.

Column: 41416_2024_2721_MOESM1_ESM.xlsx-Series_Data-SOC
Genes (20): SPRED1, SS18, MYOD1, FGFR1, TP53, CTNNB1, CDKN2A, PAX7, CCNE1, USP6, IDH1, ALK, FOSB, ATRX, SOX10, TERT, STAT6, PAX3, MDM2, EWSR1

Column: 41416_2024_2721_MOESM1_ESM.xlsx-Series_Data-Gene
Genes (67): PLCG1, SOX10, DMD, RAD51, NBN, ARID1A, CDKN2B, RPL5, EP300, MUTYH, NF2, TP53, ATRX, VGLL3, KIT, MYCN, JUN, CDKN2A, NRAS, RECQL4, CCND3, MDM2, BRCA2, IDH1, MYOCD, ARID1B, PCM1, JAK2, CD274, KMT2C, CCNE1, LSAMP, EWSR1, RARA, KDR, MED12, PHF6, NF1, ASXL1, DNMT3A, STAT6, TBCE, PDGFRA, ERBB4, MAP2K4, TERT, EPHA3, PDCD1LG2, NONO, CTNNB1, RICTOR, BCOR, FAT4, FGFR2, ERG, PIK3CA, DLG2, HMGA2, CCND2, BRCA1, CDK4, CDK12, FBXW7, COPS3, RB1, PTEN, PER1
